Paper: PMC4588561 (part 2 of 4)
Gene lists read by software from the paper's tables and supplementary files (Rummagene). Names were converted to human gene symbols, whatever the organism studied; row order is not kept.

Column: srep14736-s2.xls-LP45-gene_symbol
Caption: Supplementary Table 3
Genes (95): ACVR1C ALK ALPK1 ALPK2 ALPK3 ATM ATR AURKB AXL BRCA2 BRDT CAMK4 CCND3 CDC42BPA CDK11A CDK11B CDKL1 CHUK CIT COL1A1 CSNK1A1L DDR1 DGKG DSTYK EEF2K EIF2AK3 EIF2AK4 EPHA1 EPHA10 FGFR4 FLT3 FLT4 GRK4 GUCY2C INSRR IP6K2 IPMK IRAK2 IRAK3 ITPKB KDR LIMK2 LMTK2 LRRK2 MAP2K3 MAP3K1 MAP3K14 MAP3K15 MAP3K19 MAP3K4 MARK3 MAST2 MERTK MOS MST1R MYLK MYO3B NEK11 NEK2 OBSCN OXSR1 PAK5 PASK PIK3C2G PIK3R3 PIKFYVE PLK4 PRKACG PRKCA PRKD2 PRKD3 PSKH2 RIOK2 ROR2 ROS1 RPS6KA2 RPS6KL1 SBK2 SCYL3 STK17A STK4 STYK1 TAF1 TAOK3 TBCK TEK TEX14 TP53 TSSK2 TTN TYRO3 ULK1 ULK4 WNK1 WNK2

Column: srep14736-s2.xls-LP45-kss_id
Caption: Supplementary Table 3
Genes (63): ACVR1C ALK ATM ATR AURKB AXL BRDT CDK11A CDKL1 CIT DDR1 EIF2AK3 EIF2AK4 FGFR4 FLT3 FLT4 GRK4 GUCY2C INSRR IRAK2 IRAK3 KDR LIMK2 LMTK2 LRRK2 MAP2K3 MAP3K1 MAP3K4 MAP3K7 MAP3K8 MARK3 MAST2 MERTK MOS MST1 MST1R MYLK MYO3B NEK11 NEK2 OSR1 PAK5 PASK PKD2 PLK4 PRKACG PSKH2 RIOK2 ROR2 ROS1 RPS6KA1 RPS6KL1 SCYL3 STK17A STYK1 TAF1 TBCK TEK TEX14 TSSK2 TYRO3 ULK1 ULK4

Column: srep14736-s2.xls-LP26-gene_symbol
Caption: Supplementary Table 3
Genes (90): ABL2 ACVR1C ALK ALPK2 ANKK1 ATM AURKA AXL BRCA1 BRCA2 BRDT BUB1B CDK11A CDK11B CDK16 CHEK1 COQ8B DDR1 DDR2 DGKG DSTYK EEF2K EIF2AK3 EIF2AK4 EPHA1 EPHA10 ERBB2 ERN2 FGFR4 GRK4 GRK5 GUCY2C GUCY2F IKBKE INSRR IRAK1 IRAK3 ITPKB KLHL4 LIMK2 LRRK2 MAK MAP2K3 MAP3K1 MAP3K14 MAP3K15 MAP3K4 MAP4K5 MARK3 MERTK MINK1 MST1R MYLK MYLK3 MYO3A MYO3B NEK11 OBSCN PEAK1 PIK3R1 PIKFYVE PRKACG PRKCA PRKCQ PRKD2 PRKDC PTK2B RIOK2 ROCK2 RPS6KA2 SCYL2 SCYL3 SIK3 STK17A STK31 STYK1 TAOK3 TBCK TBK1 TEK TEX14 TNK2 TRIM33 TRPM6 TRPM7 TTN TXK ULK4 VRK2 WNK1

Column: srep14736-s2.xls-LP26-kss_id
Caption: Supplementary Table 3
Genes (59): ACVR1C ALK ATM AXL BRDT BUB1B CDK11A CDK16 CHEK1 COQ8B DDR1 DDR2 EIF2AK3 EIF2AK4 FGFR4 GRK4 GRK5 GUCY2C GUCY2F INSRR IRAK1 IRAK3 LIMK2 LRRK2 MAK MAP2K3 MAP3K1 MAP3K4 MAP3K7 MAP4K5 MARK3 MERTK MINK1 MST1R MYLK MYLK3 MYO3A MYO3B NEK11 PKD2 PRKACG PRKDC PTK2B RIOK2 ROCK2 RPS6KA1 SCYL2 SCYL3 SIK3 STK17A STYK1 TBCK TBK1 TEK TEX14 TNK2 TXK ULK4 VRK2

Column: srep14736-s2.xls-194-gene_symbol
Caption: Supplementary Table 3
Genes (133): ABL1 ADCK5 ALK ALPK1 ALPK2 ALPK3 ANKK1 APC ATM ATR AURKA AURKB AXL BMPR1A BRCA1 BRCA2 BRDT BUB1B CAMKK2 CCND3 CDC42BPA CDC6 CDK11A CDK11B CDKL1 CHEK1 CHUK COL1A1 CSNK1A1L DAPK1 DGKG DSTYK EEF2K EIF2AK1 EIF2AK3 EIF2AK4 EPHA1 EPHA3 ERBB2 ERN2 FGFR1 FGFR4 FLT4 FRK FYN GUCY2C GUCY2D GUCY2F HASPIN IKBKE INSRR IRAK1 IRAK2 IRAK3 IRS4 ITPKB KDR LMTK2 LRRK1 LRRK2 MAP2K3 MAP3K1 MAP3K14 MAP3K15 MAP3K20 MAP3K4 MAP3K6 MARK3 MAST2 MAST4 MERTK MINK1 MKNK2 MLH1 MLKL MOS MST1R MYLK MYLK3 MYLK4 MYO3A MYO3B NEK1 NEK11 NEK4 NEK9 NUAK1 OBSCN OXSR1 PAK5 PASK PEAK1 PIK3C2G PIK3R1 PIK3R3 PIKFYVE PINK1 PIP5K1B PRKCA PRKCQ PRKD2 PRKD3 PTK2B PTK7 PXK RIOK2 RNASEL ROCK2 ROR2 RPS6KA2 SBK2 SCYL3 SIK3 SLK STK17A STK31 STK4 STKLD1 TBCK TEK TEX14 TP53 TP53RK TRIM33 TSSK2 TTK TTN TXK ULK3 ULK4 USP28 VRK2 WNK1

Column: srep14736-s2.xls-194-kss_id
Caption: Supplementary Table 3
Genes (81): ADCK5 ALK ATM ATR AURKB AXL BMPR1A BRDT BUB1B CDK11A CDKL1 CHEK1 DAPK1 EIF2AK1 EIF2AK3 EIF2AK4 FGFR1 FGFR4 FLT4 FRK FYN GUCY2C GUCY2D GUCY2F INSRR IRAK1 IRAK2 IRAK3 KDR LMTK2 LRRK1 LRRK2 MAP2K3 MAP3K1 MAP3K20 MAP3K4 MAP3K6 MAP3K7 MARK3 MAST2 MAST4 MERTK MINK1 MKNK2 MOS MST1 MST1R MYLK MYLK3 MYLK4 MYO3A MYO3B NEK1 NEK11 NEK4 NEK9 OSR1 PAK5 PASK PINK1 PKD2 PTK2B PTK7 RIOK2 ROCK2 ROR2 RPS6KA1 SCYL3 SIK3 SLK STK17A STKLD1 TBCK TEK TEX14 TSSK2 TTK TXK ULK3 ULK4 VRK2

Column: srep14736-s2.xls-294-gene_symbol
Caption: Supplementary Table 3
Genes (98): ABL2 ADCK5 ALK ALPK1 ALPK2 ANKK1 APC ATM ATR AURKA AURKB AXL BMP2K BRCA1 BRCA2 BRDT BUB1B CAMK1G CDC42BPA CDC42BPG CDK11A CDK11B CHUK COL1A1 COQ8B CSNK1A1L DGKG EIF2AK3 EIF2AK4 EPHA1 ERBB2 FGFR4 FLT3 FRK GRK4 GUCY2C IRAK1 IRAK3 ITPKB ITPKC LMTK2 LRRK2 MAP2K3 MAP3K15 MAP3K4 MAPK12 MAPK4 MARK3 MAST3 MAST4 MERTK MST1R MYLK MYLK3 MYLK4 MYO3A MYO3B NEK1 NEK3 NEK9 NRK OBSCN PASK PDGFRA PIK3C2A PIK3R1 PIK3R3 PIKFYVE PIP4K2A PRKACG PRKCQ PRKD2 PTK2B RIOK2 ROCK2 ROR2 ROS1 RPS6KA2 RPS6KB2 SCYL3 SLK SMG1 STK17A STK31 STK36 STK38 STKLD1 TAF1L TBCK TEK TEX14 TNK1 TP53 TRIM33 TRPM6 TTN ULK4 WNK1

Column: srep14736-s2.xls-294-kss_id
Caption: Supplementary Table 3
Genes (60): ADCK5 ALK ATM ATR AURKB AXL BMP2K BRDT BUB1B CDC42BPG CDK11A COQ8B EIF2AK3 EIF2AK4 FGFR4 FLT3 FRK GRK4 GUCY2C IRAK1 IRAK3 LMTK2 LRRK2 MAP2K3 MAP3K4 MAP3K7 MARK3 MAST3 MAST4 MERTK MST1R MYLK MYLK3 MYLK4 MYO3A MYO3B NEK1 NEK3 NEK9 PASK PKD2 PRKACG PTK2B RIOK2 ROCK2 ROR2 ROS1 RPS6KA1 RPS6KB2 SCYL3 SLK SMG1 STK17A STKLD1 TAF1L TBCK TEK TEX14 TNK1 ULK4

Column: srep14736-s2.xls-317-gene_symbol
Caption: Supplementary Table 3
Genes (90): ALPK1 ALPK2 ANKK1 APC ATM AURKA AURKB AXL BRCA2 BRDT BUB1B C8orf44-SGK3 CAMKK1 CDC42BPA CDH1 CDK11A CDK11B CHUK COQ8B DAPK1 DGKG EEF2K EIF2AK3 EIF2AK4 EPHA1 EPHA6 EPHA7 ERN1 ERN2 FGFR4 FRK GRK4 GUCY2C GUCY2F HUNK IKBKE IRAK2 IRAK3 IRS4 ITPKB LMTK2 LRRK2 MAP2K3 MAP3K14 MAP3K15 MAP3K4 MAP3K6 MARK3 MAST2 MELK MYLK MYLK3 MYLK4 MYO3A MYO3B NEK11 NEK3 NEK9 OBSCN PASK PDGFRA PEAK1 PIKFYVE PLK4 PRKCA PRKD2 ROCK2 ROR1 ROR2 ROS1 RPS6KA1 RPS6KA2 RPS6KL1 SCYL3 SGK3 SMG1 STK17A STK32B STYK1 TAOK3 TEK TRIM33 TRPM6 TRPM7 TSSK1B TTBK2 TTN ULK4 VRK2 WNK1

Column: srep14736-s2.xls-317-kss_id
Caption: Supplementary Table 3
Genes (57): ATM AURKB AXL BRDT BUB1B CDK11A COQ8B DAPK1 EIF2AK3 EIF2AK4 ERN1 FGFR4 FRK GRK4 GUCY2C GUCY2F HUNK IRAK2 IRAK3 LMTK2 LRRK2 MAP2K3 MAP3K4 MAP3K6 MAP3K7 MARK3 MAST2 MELK MYLK MYLK3 MYLK4 MYO3A MYO3B NEK11 NEK3 NEK9 PASK PKD2 PLK4 ROCK2 ROR1 ROR2 ROS1 RPS6KA1 RPS6KA2 RPS6KL1 SCYL3 SGK3 SMG1 STK17A STK32B STYK1 TEK TSSK1B TTBK2 ULK4 VRK2

Column: srep14736-s2.xls-337-gene_symbol
Caption: Supplementary Table 3
Genes (84): ACVR1C ADCK5 ALPK1 ALPK2 ANKK1 APC ATM ATR AURKA AXL BRCA1 BRCA2 BRDT CAMK1G CDK11A CDK11B CDKL1 COQ8B DAPK1 DGKG DSTYK EEF2K EIF2AK1 EIF2AK3 EIF2AK4 EPHA1 ERBB3 FGFR4 FLT3 GRK4 HUNK INSRR IRAK1 IRAK2 IRAK3 IRS4 ITPKB LMTK2 LRRK2 MAP2K3 MAP3K1 MAP3K14 MAP3K15 MAP3K4 MARK3 MLH1 MYLK MYLK3 MYO3A MYO3B NEK11 NEK9 NRK OBSCN PASK PIK3R1 PIKFYVE PIP4K2A PLK4 PRKCA PRKD2 PSKH2 PTEN PXK ROR1 RPS6KA2 RPS6KL1 SCYL2 SIK3 STK36 STK4 STYK1 TAOK3 TBCK TEK TRPM6 TSSK4 TTBK2 TTN TXK ULK3 ULK4 VRK2 WNK1

Column: srep14736-s2.xls-337-kss_id
Caption: Supplementary Table 3
Genes (53): ACVR1C ADCK5 ATM ATR AXL BRDT CDK11A CDKL1 COQ8B DAPK1 EIF2AK1 EIF2AK3 EIF2AK4 FGFR4 FLT3 GRK4 HUNK INSRR IRAK1 IRAK2 IRAK3 LMTK2 LRRK2 MAP2K3 MAP3K1 MAP3K4 MAP3K7 MARK3 MST1 MYLK MYLK3 MYO3A MYO3B NEK11 NEK9 PASK PKD2 PLK4 PSKH2 ROR1 RPS6KA1 RPS6KL1 SCYL2 SIK3 STYK1 TBCK TEK TSSK4 TTBK2 TXK ULK3 ULK4 VRK2

Column: srep14736-s2.xls-371-gene_symbol
Caption: Supplementary Table 3
Genes (81): ALPK1 ALPK2 ALPK3 ANKK1 APC ATM AXL BMP2K BRCA1 BRCA2 BRDT CDC42BPA CDK11A CDK11B CHUK COL1A1 COQ8B CSNK1A1L DAPK1 DGKG EEF2K EIF2AK3 EIF2AK4 FBXW7 FGFR4 FLT3 FRK GRK4 GUCY2C IRAK2 IRAK3 ITPKB LMTK2 LRRK2 MAP2K3 MAP3K14 MAP3K15 MAP3K19 MAP3K4 MAPK10 MARK3 MAST2 MERTK MYLK MYO3A MYO3B NEK10 NEK11 NEK9 NUAK1 OBSCN PAK5 PBK PIK3C2G PIK3R3 PIKFYVE PRKCA PRKCQ PRKD2 PSKH2 RIOK2 ROCK2 ROR2 ROS1 RPS6KA2 SCYL3 SLK SRPK1 STK17A STK31 STYK1 TAF1L TAOK3 TBCK TEK TEX14 TRIM33 TTN TXK ULK4 WNK1

Column: srep14736-s2.xls-371-kss_id
Caption: Supplementary Table 3
Genes (52): ATM AXL BMP2K BRDT CDK11A COQ8B DAPK1 EIF2AK3 EIF2AK4 FGFR4 FLT3 FRK GRK4 GUCY2C IRAK2 IRAK3 LMTK2 LRRK2 MAP2K3 MAP3K4 MAP3K7 MAP3K8 MAPK10 MARK3 MAST2 MERTK MYLK MYO3A MYO3B NEK10 NEK11 NEK9 PAK5 PBK PKD2 PSKH2 RIOK2 ROCK2 ROR2 ROS1 RPS6KA1 SCYL3 SLK SRPK1 STK17A STYK1 TAF1L TBCK TEK TEX14 TXK ULK4

Column: srep14736-s2.xls-399-gene_symbol
Caption: Supplementary Table 3
Genes (114): ALK ALPK1 ALPK2 ALPK3 ANKK1 APC ATM ATR AURKA AURKB AXL BRCA1 BRCA2 BRDT BTK CAMKK2 CDC42BPA CDK11A CDK11B CDK13 CDKL1 CHUK COL1A1 COQ8B DAPK1 DDR1 DGKG DSTYK EEF2K EIF2AK3 EIF2AK4 EPHA1 EPHA5 EPHA8 ERBB2 FGFR4 FLT3 GRK4 GUCY2C GUCY2F HAUS3 HUNK IRAK2 IRAK3 ITPKB LMTK2 LRRK2 MAP2K3 MAP3K1 MAP3K14 MAP3K15 MAP3K4 MAP3K6 MAP4K5 MARK3 MAST2 MAST4 MERTK MLH1 MOS MST1R MYLK MYLK3 MYO3A MYO3B NEK11 NEK4 NEK9 NUAK1 OBSCN OXSR1 PBK PEAK1 PIK3C2A PIK3C2G PIK3R3 PIKFYVE PINK1 PIP4K2A PLK4 PRAG1 PRKCA PRKD2 PTK2B PXK RIOK2 ROCK2 ROR2 ROS1 RPS6KA2 RPS6KL1 SBK2 SCYL2 SCYL3 STK17A STK36 STK4 STKLD1 TAOK3 TBCK TEK TEX14 TNK1 TP53 TRIB3 TRIM33 TRPM6 TRPM7 TRRAP TSSK2 TTN ULK3 ULK4 WNK1

Column: srep14736-s2.xls-399-kss_id
Caption: Supplementary Table 3
Genes (68): ALK ATM ATR AURKB AXL BRDT BTK CDK11A CDKL1 COQ8B DAPK1 DDR1 EIF2AK3 EIF2AK4 FGFR4 FLT3 GRK4 GUCY2C GUCY2F HUNK IRAK2 IRAK3 LMTK2 LRRK2 MAP2K3 MAP3K1 MAP3K4 MAP3K6 MAP3K7 MAP4K5 MARK3 MAST2 MAST4 MERTK MOS MST1 MST1R MYLK MYLK3 MYO3A MYO3B NEK11 NEK4 NEK9 OSR1 PBK PINK1 PKD2 PLK4 PTK2B RIOK2 ROCK2 ROR2 ROS1 RPS6KA1 RPS6KL1 SCYL2 SCYL3 STK17A STKLD1 TBCK TEK TEX14 TNK1 TRRAP TSSK2 ULK3 ULK4

Column: srep14736-s2.xls-406-gene_symbol
Caption: Supplementary Table 3
Genes (93): ALPK1 ALPK2 ANKK1 APC ATM ATR AURKB AXL BRCA2 BRDT BUB1B CAMKK2 CDC42BPA CDK11A CDK11B CDKL1 CHUK DAPK1 DGKG EEF2K EIF2AK3 EIF2AK4 EPHA1 EPHA3 FGFR4 FLT3 GRK4 GUCY2C HASPIN IKBKE INSRR IRAK2 IRAK3 ITPKB ITPKC LMTK2 LRRK2 MAP2K3 MAP3K1 MAP3K14 MAP3K15 MAP3K20 MAP3K4 MAP3K6 MAPK6 MARK3 MERTK MET MLH1 MST1R MYLK MYLK3 MYO3A MYO3B NEK11 NEK9 OBSCN PAK5 PALB2 PEAK1 PIK3C2G PIK3CA PIK3R1 PIKFYVE PINK1 PLK4 PRKCA PRKCG PRKD2 PRKD3 PSKH2 RIOK2 ROCK2 ROR2 RPS6KA2 RPS6KL1 SCYL3 SLK STK17A STK31 STK33 STK4 TAOK3 TBCK TEK TESK2 TEX14 TP53RK TRIM33 TRPM6 TTN ULK4 WNK1

Column: srep14736-s2.xls-406-kss_id
Caption: Supplementary Table 3
Genes (57): ATM ATR AURKB AXL BRDT BUB1B CDK11A CDKL1 DAPK1 EIF2AK3 EIF2AK4 FGFR4 FLT3 GRK4 GUCY2C INSRR IRAK2 IRAK3 LMTK2 LRRK2 MAP2K3 MAP3K1 MAP3K20 MAP3K21 MAP3K4 MAP3K6 MAP3K7 MARK3 MERTK MET MST1 MST1R MYLK MYLK3 MYO3A MYO3B NEK11 NEK9 PAK5 PINK1 PKD2 PLK4 PSKH2 RIOK2 ROCK2 ROR2 RPS6KA1 RPS6KL1 SCYL3 SLK STK17A STK33 TBCK TEK TESK2 TEX14 ULK4

Column: srep14736-s2.xls-484-gene_symbol
Caption: Supplementary Table 3
Genes (98): ACVR1C ALK ALPK1 ALPK2 APC ATM AURKA AURKB AXL BRCA1 BRCA2 BRDT BUB1B CAMK1G CDC42BPA CDC6 CDK11A CDK11B CDKL1 CHUK CIT COQ8B CSNK1A1L DAPK1 DGKG DSTYK EEF2K EIF2AK3 EIF2AK4 EPHA1 EPHA10 EPHA5 FGFR4 FLT4 GRK4 GUCY2C IRAK3 IRS4 ITPKB JAK2 KDR KIT LATS1 LMTK2 LRRK2 MAP3K1 MAP3K14 MAP3K15 MAP3K20 MAP3K4 MAP3K6 MARK3 MAST2 MERTK MST1R MYLK MYLK3 MYO3A MYO3B NEK1 NEK10 NEK11 NEK4 OBSCN PAK5 PASK PIK3C2B PIK3C2G PIK3CA PIK3R1 PIK3R3 PIKFYVE PRKACG PRKD1 PRKD2 PSKH2 PXK RIOK2 RIPK2 ROCK2 ROR1 ROR2 RPS6KA2 SCYL3 SLK SRPK1 STK17A STK31 STK4 TBCK TEK TRIM24 TRIM33 TRPM6 TTBK2 TTN ULK4 WNK1

Column: srep14736-s2.xls-484-kss_id
Caption: Supplementary Table 3
Genes (64): ACVR1C ALK ATM AURKB AXL BRDT BUB1B CDK11A CDKL1 CIT COQ8B DAPK1 EIF2AK3 EIF2AK4 FGFR4 FLT4 GRK4 GUCY2C IRAK3 JAK2 KDR KIT LATS1 LMTK2 LRRK2 MAP3K1 MAP3K20 MAP3K4 MAP3K6 MAP3K7 MARK3 MAST2 MERTK MOK MST1 MST1R MYLK MYLK3 MYO3A MYO3B NEK1 NEK10 NEK11 NEK4 PAK5 PASK PKD1 PKD2 PRKACG PSKH2 RIOK2 RIPK2 ROCK2 ROR1 ROR2 RPS6KA1 SCYL3 SLK SRPK1 STK17A TBCK TEK TTBK2 ULK4

Column: srep14736-s2.xls-494-gene_symbol
Caption: Supplementary Table 3
Genes (97): ALK ALPK1 ALPK2 ANKK1 APC ATR AURKA AXL BMP2K BRCA1 BRCA2 BRDT BUB1B CAMKK2 CDK11A CDK11B CDKL1 CHEK1 CHUK CILK1 CSNK1A1L DAPK1 DGKG DSTYK EEF2K EIF2AK1 EIF2AK3 EIF2AK4 EPHA1 EPHA3 EPHA5 ESR2 FGFR4 FRK GRK4 HUNK INPP4A IRAK2 IRAK3 ITPKB LIMK2 LMTK2 LRRK1 LRRK2 MAP2K3 MAP3K1 MAP3K14 MAP3K15 MAP3K20 MAP3K4 MAP4K2 MAP4K5 MARK3 MAST2 MERTK MLH1 MST1R MYLK MYLK3 MYO3A MYO3B NEK1 NEK11 NEK5 OBSCN PASK PEAK1 PIK3C2G PIKFYVE PLK4 POMK PRKCA PRKD2 PSKH2 PXK RIOK2 ROCK2 RPS6KA2 SCYL3 STK17A STK36 STKLD1 STRADA STYK1 SYK TBCK TEK TEX14 TIE1 TNK1 TRIM33 TSSK2 TTN TXK ULK3 ULK4 WNK1

Column: srep14736-s2.xls-494-kss_id
Caption: Supplementary Table 3
Genes (63): ALK ATR AXL BMP2K BRDT BUB1B CDK11A CDKL1 CHEK1 CILK1 DAPK1 EIF2AK1 EIF2AK3 EIF2AK4 FGFR4 FRK GCK GRK4 HUNK IRAK2 IRAK3 LIMK2 LMTK2 LRRK1 LRRK2 MAP2K3 MAP3K1 MAP3K20 MAP3K4 MAP3K7 MAP4K5 MARK3 MAST2 MERTK MST1R MYLK MYLK3 MYO3A MYO3B NEK1 NEK11 NEK5 PASK PKD2 PLK4 PSKH2 RIOK2 ROCK2 RPS6KA1 SCYL3 STK17A STKLD1 STYK1 SYK TBCK TEK TEX14 TIE1 TNK1 TSSK2 TXK ULK3 ULK4

Column: srep14736-s2.xls-508-gene_symbol
Caption: Supplementary Table 3
Genes (99): ALK ALPK1 ALPK2 ANKK1 APC ATM ATR AURKA AURKB AXL BMPR1A BRCA1 BRCA2 BRDT BUB1B CCND3 CDC42BPA CDK11A CDK11B COL1A1 CSNK1A1L DDR1 DGKG DSTYK EEF2K EIF2AK3 EIF2AK4 EPHA1 ERBB2 FLT3 FLT4 FRK GRK4 GRK7 GUCY2F HASPIN INPP4A IRAK1 IRAK3 IRS4 ITPKB KDR LMTK2 LRRK2 MAP2K3 MAP3K1 MAP3K15 MAP3K20 MAP3K4 MAPK4 MARK3 MAST2 MAST4 MLH1 MST1R MYLK MYLK3 MYO3A MYO3B NEK10 NEK11 NEK9 OBSCN PAK5 PASK PEAK1 PIK3C2G PIK3R3 PIKFYVE PIP4K2A PKN1 PLK4 PRKCA PRKD2 PSKH2 PTK7 RIOK2 RNASEL ROCK2 ROR1 RPS6KA2 SCYL3 STK17A STK31 STK36 STK4 STYK1 TBCK TEK TEX14 TNK1 TRIM33 TTN TXK ULK3 ULK4 VRK2 WNK1 WNK3

Column: srep14736-s2.xls-508-kss_id
Caption: Supplementary Table 3
Genes (61): ALK ATM ATR AURKB AXL BMPR1A BRDT BUB1B CDK11A DDR1 EIF2AK3 EIF2AK4 FLT3 FLT4 FRK GRK4 GUCY2F IRAK1 IRAK3 KDR LMTK2 LRRK2 MAP2K3 MAP3K1 MAP3K20 MAP3K4 MAP3K7 MARK3 MAST2 MAST4 MST1 MST1R MYLK MYLK3 MYO3A MYO3B NEK10 NEK11 NEK9 PAK5 PASK PKD2 PKN1 PLK4 PSKH2 PTK7 RIOK2 ROCK2 ROR1 RPS6KA1 SCYL3 STK17A STYK1 TBCK TEK TEX14 TNK1 TXK ULK3 ULK4 VRK2

Column: srep14736-s2.xls-509-gene_symbol
Caption: Supplementary Table 3
Genes (87): ALPK1 ALPK2 ANKK1 APC ATM ATR AURKA AXL BMPR1A BRCA2 BRDT CAMK1G CDC42BPA CDK11A CDK11B CDK17 COQ8B DAPK1 DGKG DSTYK EEF2K EIF2AK3 EIF2AK4 EPHA1 ERBB2 FLT3 GRK4 GUCY2C GUCY2F HUNK IKBKE IP6K2 IRAK3 ITPKB KDR LATS1 LRRK2 MAP2K3 MAP3K1 MAP3K15 MAP3K4 MAP3K6 MAPK6 MARK3 MAST2 MST1R MUSK MYLK MYLK3 MYO3A MYO3B NEK11 NUAK1 OBSCN PDGFRA PEAK1 PIK3C2G PIK3R1 PIK3R3 PIKFYVE PINK1 PIP4K2A PLK4 PRKCA PRKCQ PRKD2 PSKH2 RET RIOK1 ROR1 RPS6KA2 SCYL3 SLK STK17A STK31 STYK1 TAOK3 TBCK TEK TEX14 TLK1 TNK1 TRIM33 TTN TXK ULK4 WNK1

Column: srep14736-s2.xls-509-kss_id
Caption: Supplementary Table 3
Genes (53): ATM ATR AXL BMPR1A BRDT CDK11A CDK17 COQ8B DAPK1 EIF2AK3 EIF2AK4 FLT3 GRK4 GUCY2C GUCY2F HUNK IRAK3 KDR LATS1 LRRK2 MAP2K3 MAP3K1 MAP3K4 MAP3K6 MAP3K7 MARK3 MAST2 MST1R MUSK MYLK MYLK3 MYO3A MYO3B NEK11 PINK1 PKD2 PLK4 PSKH2 RET RIOK1 ROR1 RPS6KA1 SCYL3 SLK STK17A STYK1 TBCK TEK TEX14 TLK1 TNK1 TXK ULK4

Column: srep14736-s2.xls-523-gene_symbol
Caption: Supplementary Table 3
Genes (117): ALK ALPK1 ALPK2 ALPK3 ANKK1 ATM ATR AURKA AURKB AXL BRCA1 BRCA2 BRD2 BRDT BUB1B CCND3 CDC42BPA CDC42BPG CDK11A CDK11B CDKL1 CHUK COL1A1 COQ8B CSNK1A1L DAPK1 DGKG DSTYK EEF2K EIF2AK3 EIF2AK4 EPHA1 EPHA2 ERBB2 FRK GRK4 GUCY2C GUCY2D GUCY2F HAUS3 INPP4A INSRR IRAK1 IRAK2 IRAK3 IRS4 ITPKB LMTK2 LRRK2 MAP2K3 MAP3K1 MAP3K14 MAP3K15 MAP3K19 MAP3K4 MAP3K5 MAP3K6 MAP4K5 MARK3 MAST2 MERTK MINK1 MKNK2 MLKL MST1R MYLK MYLK3 MYO3A MYO3B NEK10 NEK11 NEK2 NEK3 NEK4 OBSCN OXSR1 PAK5 PALB2 PDGFRA PEAK1 PIK3C2G PIK3R3 PIKFYVE PINK1 PRKCA PRKD2 PRKDC PSKH2 PTK2B PXK RIOK2 RNASEL ROR1 ROR2 ROS1 RPS6KA2 RPS6KL1 SBK2 SCYL3 SIK3 STK17A STK31 STK32B STK36 STK4 STKLD1 TBCK TEK TEX14 TNK2 TP53 TP53RK TRIM33 TTN TYK2 ULK4 WNK1

Column: srep14736-s2.xls-523-kss_id
Caption: Supplementary Table 3
Genes (75): ALK ATM ATR AURKB AXL BRD2 BRDT BUB1B CDC42BPG CDK11A CDKL1 COQ8B DAPK1 EIF2AK3 EIF2AK4 FRK GRK4 GUCY2C GUCY2D GUCY2F INSRR IRAK1 IRAK2 IRAK3 LMTK2 LRRK2 MAP2K3 MAP3K1 MAP3K4 MAP3K5 MAP3K6 MAP3K7 MAP3K8 MAP4K5 MARK3 MAST2 MERTK MINK1 MKNK2 MLKL MST1 MST1R MYLK MYLK3 MYO3A MYO3B NEK10 NEK11 NEK2 NEK3 NEK4 OSR1 PAK5 PINK1 PKD2 PRKDC PSKH2 PTK2B RIOK2 ROR1 ROR2 ROS1 RPS6KA1 RPS6KL1 SCYL3 SIK3 STK17A STK32B STKLD1 TBCK TEK TEX14 TNK2 TYK2 ULK4

Column: srep14736-s2.xls-557-gene_symbol
Caption: Supplementary Table 3
Genes (90): ACVR1C ALPK1 ALPK2 ANKK1 APC ATM AURKA AURKB AXL BMP2K BMPR1A BRCA1 BRCA2 BRDT BUB1B CDC42BPA CDK11A CDK11B CDK15 CHEK2 CHUK DAPK1 DGKG DSTYK EEF2K EIF2AK3 EIF2AK4 EPHA1 FLT3 FRK GUCY2C GUCY2F HASPIN HIPK4 IRAK3 ITPKC KDR LRRK2 MAP2K3 MAP3K1 MAP3K20 MAP3K4 MARK3 MAST2 MERTK MLH1 MST1R MYLK MYLK3 MYO3A MYO3B NEK1 NEK10 NEK11 NEK4 NEK9 OBSCN PASK PEAK1 PI4K2A PIK3C2G PIKFYVE PLK4 PRKCA PRKD2 RIOK2 ROR1 ROS1 RPS6KA2 RPS6KC1 SCYL3 SLK SPEG SRPK1 STK17A STK31 STK4 TAF1L TBCK TEK TEX14 TLK2 TP53RK TRIM33 TRPM6 TTN TXK ULK3 ULK4 WNK1

Column: srep14736-s2.xls-557-kss_id
Caption: Supplementary Table 3
Genes (60): ACVR1C ATM AURKB AXL BMP2K BMPR1A BRDT BUB1B CDK11A CDK15 CHEK2 DAPK1 EIF2AK3 EIF2AK4 FLT3 FRK GUCY2C GUCY2F IRAK3 KDR LRRK2 MAP2K3 MAP3K1 MAP3K20 MAP3K4 MARK3 MAST2 MERTK MST1 MST1R MYLK MYLK3 MYO3A MYO3B NEK1 NEK10 NEK11 NEK4 NEK9 PASK PKD2 PLK4 RIOK2 ROR1 ROS1 RPS6KA1 RPS6KC1 SCYL3 SLK SPEG SRPK1 STK17A TAF1L TBCK TEK TEX14 TLK2 TXK ULK3 ULK4

Column: srep14736-s2.xls-564-gene_symbol
Caption: Supplementary Table 3
Genes (123): ACVR1B ADCK5 ALK ALPK2 APC ATM ATR AURKB AXL BMP2K BMPR1A BRCA1 BRCA2 BRD2 BRDT BUB1B CAMK1G CAMKK2 CCND3 CDC42BPA CDC6 CDK11A CDK11B CDKL1 CHUK COL1A1 DAPK1 DGKG DSTYK EEF2K EIF2AK1 EIF2AK3 EIF2AK4 EPHA1 EPHA8 EPHB6 ERBB2 ERN2 FGFR2 FGFR4 FLT3 GRK4 GUCY2D GUCY2F IP6K3 IRAK1 IRAK2 IRAK4 IRS4 ITPKB KDR KIT LIMK1 LRRK2 LTK MAP2K3 MAP3K1 MAP3K14 MAP3K19 MAP3K4 MAP3K6 MAPK4 MARK3 MAST2 MAST4 MERTK MST1R MYLK MYO3A MYO3B NEK1 NEK11 NEK8 NRK OBSCN OXSR1 PALB2 PASK PDGFRB PEAK1 PIK3C2G PIK3CA PIK3R1 PIK3R3 PIK3R5 PIKFYVE PINK1 PIP5KL1 PLK4 PRKCA PRKD2 PSKH2 PTK2B RIOK2 ROCK2 ROR2 RPS6KA2 RPS6KA5 SBK2 SCYL3 SLK SPEG SRMS STK17A STK31 STK32B STK36 TAF1 TAOK2 TAOK3 TBCK TEK TESK1 TESK2 TEX14 TRIM33 TRPM6 TSSK4 TTN ULK1 ULK4 WNK1 WNK4

Column: srep14736-s2.xls-564-kss_id
Caption: Supplementary Table 3
Genes (77): ACVR1B ADCK5 ALK ATM ATR AURKB AXL BMP2K BMPR1A BRD2 BRDT BUB1B CDK11A CDKL1 DAPK1 EIF2AK1 EIF2AK3 EIF2AK4 FGFR2 FGFR4 FLT3 GRK4 GUCY2D GUCY2F IRAK1 IRAK2 IRAK4 KDR KIT LIMK1 LRRK2 LTK MAP2K3 MAP3K1 MAP3K4 MAP3K6 MAP3K8 MARK3 MAST2 MAST4 MERTK MOK MST1R MYLK MYO3A MYO3B NEK1 NEK11 NEK8 OSR1 PASK PINK1 PKD2 PLK4 PSKH2 PTK2B RIOK2 ROCK2 ROR2 RPS6KA1 RPS6KA5 SCYL3 SLK SPEG SRM STK17A STK32B TAF1 TAOK2 TBCK TEK TESK1 TESK2 TEX14 TSSK4 ULK1 ULK4

Column: srep14736-s2.xls-324-gene_symbol
Caption: Supplementary Table 3
Genes (93): ALK ALPK1 ALPK2 APC ATM ATR AURKA AXL BMPR1A BRCA1 BRCA2 BRDT CCND3 CDC42BPA CDC6 CDK11A CDK11B CDK20 COQ8B DGKG DGKZ DSTYK EEF2K EIF2AK1 EIF2AK3 EIF2AK4 EPHA1 ERN2 FGFR2 FRK GRK1 GRK4 GUCY2D GUCY2F HASPIN HCK HUNK IKBKB INPP4A IP6K3 IRAK1 IRAK2 IRAK3 IRS4 KDR LIMK2 LRRK2 MAP2K3 MAP3K19 MAP3K4 MARK1 MARK3 MAST2 MAST4 MLH1 MYLK MYO3A MYO3B NEK10 NEK5 NRK OBSCN PAK5 PASK PBK PDGFRA PIK3C2G PIK3R3 PIKFYVE PLK4 PRKCA PRKCQ ROCK2 ROR2 SBK2 SCYL3 SLK STK17A STK31 STK36 TAOK3 TBCK TEK TEX14 TNK1 TRIM33 TRPM6 TTBK2 TTN ULK3 ULK4 WEE2 WNK1

Column: srep14736-s2.xls-324-kss_id
Caption: Supplementary Table 3
Genes (54): ALK ATM ATR AXL BMPR1A BRDT CDK11A COQ8B EIF2AK1 EIF2AK3 EIF2AK4 FGFR2 FRK GRK1 GRK4 GUCY2D GUCY2F HCK HUNK IRAK1 IRAK2 IRAK3 KDR LIMK2 LRRK2 MAP2K3 MAP3K4 MAP3K8 MARK1 MARK3 MAST2 MAST4 MOK MYLK MYO3A MYO3B NEK10 NEK5 PAK5 PASK PBK PLK4 ROCK2 ROR2 SCYL3 SLK STK17A TBCK TEK TEX14 TNK1 TTBK2 ULK3 ULK4

Column: srep14736-s2.xls-339-gene_symbol
Caption: Supplementary Table 3
Genes (88): ALK ALPK1 ALPK2 ANKK1 ATM ATR AURKA AURKB AXL BMP2K BRCA1 BRCA2 BRD3 BRDT BUB1B CDK11A CDK11B CDKL1 CHUK COQ8B DGKG DSTYK EEF2K EIF2AK3 EIF2AK4 EPHA1 ERBB2 ERBB3 FGFR4 FLT3 FLT4 GRK3 GRK4 GRK7 GUCY2C GUCY2F HUNK IRAK1 IRAK2 IRAK3 LRRK2 MAP2K3 MAP3K1 MAP3K14 MAP3K15 MAP3K4 MARK1 MARK3 MAST2 MERTK MYLK MYLK3 MYO3A MYO3B NEK1 NEK10 NEK11 OBSCN OXSR1 PAK5 PASK PIK3CG PIK3R2 PIKFYVE PRKD2 PRKDC PSKH2 PTK2B RIOK2 ROCK2 RPS6KA2 SCYL3 SGK2 STK36 STK40 TBCK TEK TEX14 TNK1 TRIM33 TRPM7 TSSK2 TTN TXK TYK2 ULK1 ULK4 WNK1

Column: srep14736-s2.xls-339-kss_id
Caption: Supplementary Table 3
Genes (63): ALK ATM ATR AURKB AXL BMP2K BRD3 BRDT BUB1B CDK11A CDKL1 COQ8B EIF2AK3 EIF2AK4 FGFR4 FLT3 FLT4 GRK3 GRK4 GUCY2C GUCY2F HUNK IRAK1 IRAK2 IRAK3 LRRK2 MAP2K3 MAP3K1 MAP3K4 MAP3K7 MARK1 MARK3 MAST2 MERTK MYLK MYLK3 MYO3A MYO3B NEK1 NEK10 NEK11 OSR1 PAK5 PASK PKD2 PRKDC PSKH2 PTK2B RIOK2 ROCK2 RPS6KA1 SCYL3 SGK2 STK40 TBCK TEK TEX14 TNK1 TSSK2 TXK TYK2 ULK1 ULK4

Column: srep14736-s2.xls-382-gene_symbol
Caption: Supplementary Table 3
Genes (77): ALK ALPK2 APC ATM AURKA AXL BRCA1 BRCA2 BRDT CAMKK2 CDC42BPA CDKL1 DGKG DSTYK EEF2K EGFR EIF2AK3 EIF2AK4 EPHA1 ERN2 FLT3 FRK GRK4 GUCY2C GUCY2F INPP4A IRAK1 IRAK2 IRAK3 ITPKB LRRK1 LRRK2 MAP2K3 MAP3K1 MAP3K15 MAP3K4 MAPK15 MARK3 MELK MERTK MINK1 MST1R MTOR MYLK MYO3B OBSCN OXSR1 PAK5 PALB2 PASK PIK3CA PIKFYVE PINK1 PLK4 PRKCA PRKD2 RIOK2 ROR2 ROS1 RPS6KA2 SCYL3 SLK SPEG STK17A STK36 STYK1 TAF1L TBCK TEK TEX14 TRIB1 TRIM33 TTN ULK1 ULK4 USP28 WNK1

Column: srep14736-s2.xls-382-kss_id
Caption: Supplementary Table 3
Genes (51): ALK ATM AXL BRDT CDKL1 EGFR EIF2AK3 EIF2AK4 FLT3 FRK GRK4 GUCY2C GUCY2F IRAK1 IRAK2 IRAK3 LRRK1 LRRK2 MAP2K3 MAP3K1 MAP3K4 MAP3K7 MARK3 MELK MERTK MINK1 MST1R MTOR MYLK MYO3B OSR1 PAK5 PASK PINK1 PKD2 PLK4 RIOK2 ROR2 ROS1 RPS6KA1 SCYL3 SLK SPEG STK17A STYK1 TAF1L TBCK TEK TEX14 ULK1 ULK4

Column: srep14736-s2.xls-506-gene_symbol
Caption: Supplementary Table 3
Genes (111): ABL1 ABL2 ALK ALPK1 ALPK2 APC ATM ATR AURKA AXL BMP2K BRCA2 BRDT CAMK1G CCND3 CCNE1 CDC42BPA CDC42BPG CDK11A CDK11B CDK6 CDKL1 COQ8B CSNK1A1L DAPK1 DAPK3 DGKG DSTYK EEF2K EIF2AK3 EIF2AK4 EPHB1 FGFR4 FLT3 FLT4 FYN GRK4 GUCY2D GUCY2F HASPIN HUNK INPP4A IRAK3 IRS4 ITK ITPKB KDR LMTK2 LRRK2 LTK MAP2K3 MAP3K1 MAP3K14 MAP3K15 MAP3K20 MAP3K4 MAPK4 MARK3 MAST2 MAST4 MERTK MINK1 MST1R MYLK MYLK3 MYLK4 MYO3A MYO3B NEK11 NEK9 OBSCN PASK PEAK1 PIK3C2A PIK3R2 PIK3R3 PIKFYVE PIP4K2C PLK1 PLK4 PRKCA PRKCB PRKD1 PRKD2 PSKH2 PTEN RIOK1 RIOK2 ROR2 RPS6KA2 RPS6KL1 SBK2 SCYL3 SMG1 STK10 STK17A STK31 STK36 STK4 TBCK TEK TEX14 TNK1 TRIM33 TTN TXK ULK1 ULK3 ULK4 VRK2 WNK1

Column: srep14736-s2.xls-506-kss_id
Caption: Supplementary Table 3
Genes (73): ALK ATM ATR AXL BMP2K BRDT CDC42BPG CDK11A CDK6 CDKL1 COQ8B DAPK1 DAPK3 EIF2AK3 EIF2AK4 FGFR4 FLT3 FLT4 FYN GRK4 GUCY2D GUCY2F HUNK IRAK3 ITK KDR LMTK2 LRRK2 LTK MAP2K3 MAP3K1 MAP3K20 MAP3K21 MAP3K4 MAP3K7 MARK3 MAST2 MAST4 MERTK MINK1 MST1 MST1R MYLK MYLK3 MYLK4 MYO3A MYO3B NEK11 NEK9 PASK PKD1 PKD2 PLK1 PLK4 PSKH2 RIOK1 RIOK2 ROR2 RPS6KA1 RPS6KL1 SCYL3 SMG1 STK10 STK17A TBCK TEK TEX14 TNK1 TXK ULK1 ULK3 ULK4 VRK2

Column: srep14736-s2.xls-512-gene_symbol
Caption: Supplementary Table 3
Genes (63): ALK ALPK1 ALPK2 ALPK3 APC ATM AURKA BRCA2 BRDT BUB1B DAPK1 DDR2 DGKG DSTYK EIF2AK3 EIF2AK4 EPHA1 FLT3 FRK GRK4 GUCY2C GUCY2F HIPK3 IRAK3 LMTK2 LRRK2 MAP2K3 MAP3K1 MAP3K15 MARK3 MAST2 MLH1 MST1R MYLK MYLK3 MYO3A MYO3B NF1 OBSCN PASK PIKFYVE PLK1 PRKCA PRKD2 RIOK2 RPS6KA2 SCYL3 STK17A STK36 STYK1 TBCK TEK TEX14 TP53 TRIM33 TTN TXK ULK2 ULK3 ULK4 VRK1 WNK1 WNK3

Column: srep14736-s2.xls-512-kss_id
Caption: Supplementary Table 3
Genes (43): ALK ATM BRDT BUB1B DAPK1 DDR2 EIF2AK3 EIF2AK4 FLT3 FRK GRK4 GUCY2C GUCY2F HIPK3 IRAK3 LMTK2 LRRK2 MAP2K3 MAP3K1 MAP3K7 MARK3 MAST2 MST1R MYLK MYLK3 MYO3A MYO3B PASK PKD2 PLK1 RIOK2 RPS6KA1 SCYL3 STK17A STYK1 TBCK TEK TEX14 TXK ULK2 ULK3 ULK4 VRK1

Column: srep14736-s2.xls-545-gene_symbol
Caption: Supplementary Table 3
Genes (90): ACVR1C ADCK5 ALK ALPK1 ALPK2 ANKK1 APC ATM ATR AURKA AURKB AXL BMP2K BMPR1A BRCA1 BRCA2 BRDT BUB1B CDK11A CDK11B CDKL1 CHD3 CHUK CSNK1A1L DAPK1 DAPK2 DGKG DSTYK EEF2K EIF2AK3 EIF2AK4 EPHA1 EPHA8 ERN2 FGFR1 GUCY2C GUCY2F HASPIN IRAK3 ITPKB LCK LIMK2 MAP3K1 MAP3K11 MAP3K14 MAP3K4 MAP3K6 MAPK14 MARK3 MERTK MST1R MYLK MYLK3 MYO3A MYO3B NEK11 NPR1 NRK OBSCN PAK5 PASK PIK3R1 PIK3R3 PIKFYVE PKN1 PRAG1 PRKACG PRKCA PRKD1 PTK2B RIOK2 ROCK2 ROR2 ROS1 RPS6KA2 SCYL3 STK17A STK31 STK36 STK40 STYK1 TAOK3 TBCK TEK TEX14 TRIM33 TTN ULK4 USP28 WNK1

Column: srep14736-s2.xls-545-kss_id
Caption: Supplementary Table 3
Genes (56): ACVR1C ADCK5 ALK ATM ATR AURKB AXL BMP2K BMPR1A BRDT BUB1B CDK11A CDKL1 DAPK1 DAPK2 EIF2AK3 EIF2AK4 FGFR1 GUCY2C GUCY2F IRAK3 LCK LIMK2 MAP3K1 MAP3K11 MAP3K21 MAP3K4 MAP3K6 MARK3 MERTK MST1R MYLK MYLK3 MYO3A MYO3B NEK11 NPR1 PAK5 PASK PKD1 PKN1 PRKACG PTK2B RIOK2 ROCK2 ROR2 ROS1 RPS6KA1 SCYL3 STK17A STK40 STYK1 TBCK TEK TEX14 ULK4

Column: srep14736-s2.xls-571-gene_symbol
Caption: Supplementary Table 3
Genes (84): ABL2 ALPK1 ALPK2 APC ATM ATR AURKA AXL BMPR1A BRCA2 BRDT CAMK4 CCND3 CDC42BPA CDKL1 CHUK CNKSR2 DDR1 DGKG DMPK DSTYK EEF2K EIF2AK3 EIF2AK4 EPHA1 EPHB4 ERN2 FGFR4 FLT3 FRK GRK7 GUCY2C GUCY2F IKBKE IRAK1 IRS4 MAP3K1 MAP3K14 MAP3K15 MAP3K20 MARK3 MAST2 MAST4 MELK MERTK MST1R MUSK MYLK MYO3A MYO3B NFKBIA NRK OBSCN PALB2 PBK PDGFRA PEAK1 PIK3R1 PIK3R2 PIK3R3 PIKFYVE PLK4 PSKH2 PXK ROCK2 ROR2 SBK2 SCYL3 SGK1 SLK STK17A STK31 STK36 STKLD1 TAF1 TBCK TEK TEX14 TNK1 TRIM33 TRIO TTN ULK4 WNK1

Column: srep14736-s2.xls-571-kss_id
Caption: Supplementary Table 3
Genes (44): ATM ATR AXL BMPR1A BRDT CDKL1 DDR1 EIF2AK3 EIF2AK4 FGFR4 FLT3 FRK GUCY2C GUCY2F IRAK1 MAP3K1 MAP3K20 MAP3K7 MARK3 MAST2 MAST4 MELK MERTK MST1R MUSK MYLK MYO3A MYO3B PBK PLK4 PSKH2 ROCK2 ROR2 SCYL3 SGK1 SLK STK17A STKLD1 TAF1 TBCK TEK TEX14 TNK1 ULK4

Column: srep14736-s2.xls-647-gene_symbol
Caption: Supplementary Table 3
Genes (102): ALK ALPK1 ALPK2 ANKK1 ATM ATR AURKA AURKB AXL BRCA1 BRCA2 BRDT CCND3 CDC42BPA CDK11A CDK11B COL1A1 COQ8B CSNK1A1L DAPK1 DDR1 DGKG DMPK DSTYK EIF2AK3 EIF2AK4 EPHA1 EPHA10 EPHB3 ERBB2 FGFR4 FIRRM FLT3 GRK4 GRK7 GUCY2C HASPIN IKBKE IPPK IRAK2 IRAK3 ITK ITPK1 ITPKB LMTK2 LRRK2 MAP2K3 MAP3K14 MAP3K15 MAP3K4 MAPK4 MARK3 MAST2 MERTK MST1R MYLK MYLK3 MYO3A MYO3B NEK11 NEK4 NEK9 NUAK1 OBSCN OXSR1 PDGFRA PIK3C2G PIK3R3 PIKFYVE PIP4K2A PRKCA PRKCQ PRKD2 PSKH2 PTK2B PTK7 PXK RIOK2 ROR1 ROR2 RPS6KA1 RPS6KA2 SBK2 SLK STK17A STK31 STK36 STK39 STK40 TAOK3 TBCK TEK TEX14 TNK1 TP53 TRIM33 TTN TXK ULK3 ULK4 VRK2 WNK1
